Source: Rummagene, which extracts columns of genes from supplementary tables. Genes are given as human symbols even where the study used another organism, and not in the table's order.

Genes (99): ACTRT2 KCNK5 AQP3 SLPI KLF2 EDN1 ZBTB39 CYP1A1 FZD9 TSC22D3 TIMP3 PRSS8 RUNDC3A KRT6B PPP1R15A KLF6 PPHLN1 HCAR3 RGMA GPX2 TRIM47 BANK1 PLAU VPS53 C1QL2 KRT17 RASD1 TNFAIP3 KRT86 IGFBP5 KCNC4 WNT7B ZMYND15 TP53RK KCTD17 BMP6 PLD4 ACOT11 SOX12 DUSP10 TXNL4A JUN LAT SOX9 ZNF286A TNF TCN1 DUSP5 RBM19 TRIM14 LRRC8A CFAP52 DGAT2 FZR1 FBXO32 WNT3A POLA1 UPF2 MFAP4 ALDH1A3 DHRS3 HSD17B1 MAP3K14 FOSB LSR UGT1A8 RFTN1 NOTCH2 MAP10 DUSP4 TGFBI UNC93B1 SQSTM1 RAI2 RMND5A IFNL2 DLX2 HOXB3 SLC4A11 SNX33 SEL1L CHRNA7 SLC5A7 FOLH1 PLLP S100P PLXNB1 ADORA2A TNS3 KRT7 CEACAM5 ANXA8L1 LYSMD4 FGD3 AKNA LOXL4 MYEOV PSMD9 SH3TC1
Column: 13148_2015_118_MOESM3_ESM.xlsx-Sheet1-Unnamed_1

Genes (300): RAB22A GABARAPL1 AK1 SUSD6 DORIP1 SURF4 SLC35F2 SERP1 MBNL1 CLCN5 PDLIM4 ABCG1 TULP4 SELENON INPP1 IFNGR1 PPP3CA OSTM1 SLC31A1 DGKD F8 GOSR2 RRAS DEXI CDS2 COL5A1 PCMTD1 F2R MT1H FN1 VPS13B PAM NT5E PLEK2 COX7B AK3 MKNK2 SGSH FKBP14 TNFRSF21 CLCN3 CD47 ATP6V0D1 KDELR3 TRIOBP IFI44 TPK1 CA12 JMJD1C FNDC3A CD164 MT1X ATP6V1A MXD4 RPS27 RUBCN PBLD CTSB QSOX1 ANXA7 APLP2 ORMDL3 APAF1 DCLK1 DVL3 GALNT10 RHOC ZNF177 B4GALT1 PGAP3 PINK1 LAMP2 ZNF226 MBNL3 EIF2AK3 BMPR1A EIF4EBP2 NMB IREB2 MT2A RHOQ PTPRK IDS MRPS6 RETREG2 TGFBR2 DUSP5 KHNYN MT1E IL1RN NRP1 ETV5 JAZF1 CLDN1 IFI16 TXNIP FAM3C TTC8 SGPL1 MAPK1 MT1G LMBR1L NPAS2 NR3C2 SERPINE2 PGM3 PHF1 HMGA2 SVIL TP53INP1 TMED10 H2BC21 IGF1R CTSO ARRDC3 DAZAP2 GLCCI1 CYLD ITGA2 PRKAR1A ARHGAP1 LACTB BLCAP RPS6KA2 PLEKHB2 CTSC FLRT3 CYCS ITGB5 CHURC1 SESN1 E2F5 FKBP1A MAN2A1 CBLB ULK1 RTL8C SMPD1 ATG12 EDEM3 SLC20A1 PPIC COL6A1 PLCB4 ZNF616 CEMIP2 SOX4 LNPEP SMPDL3A LPIN1 CASP7 GABRE QKI COPZ1 GRN GNG2 SOCS1 RAP2C BMPR2 OPA1 PRRG1 ZBTB20 LIPA WDFY1 SOX9 PTPRE PSKH1 EML1 BMP2K FBXO8 HLA-F ZNF264 ZDHHC9 RP2 F2RL2 MVP TUBB2A RNF149 BACH1 ZBTB34 P2RX5 PIP5K1C PLEKHH1 MFAP3 KIF1B NINJ1 EXT1 DGCR2 FRAS1 COL4A2 PSD3 MLF1 ICAM1 NAMPT BTN3A2 PCTP JARID2 PDE4B AP1S2 ZDHHC3 FARP1 DAAM1 ZNF395 TNFRSF10B ARHGEF3 GCLC RIOK3 ADAM10 TM7SF3 ZFP36L1 PML SP100 MGLL RASGRP3 KLHL24 PNRC1 DUSP3 SCARB2 GNA12 SEC61B ANXA4 PEX19 TRIM36 PHLDA1 UBE2D1 ARMCX3 DHRS9 PARP12 OPN3 SKI BNIP3L PRDX5 KLF6 APP COL4A5 PIK3CA EEIG1 HIPK2 VTI1A MBNL2 IL1A RELN NEDD4L GLB1 PSAP GOLPH3L MSI2 ELK3 CD58 POPDC1 CAT CEACAM1 USP12 SPRED2 TGM2 INPP4B PRKCE MAP1LC3B SERPINE1 KYNU PRCP ZDHHC18 MEAK7 DNAJB9 SPOCK1 PRDM1 SLK PIK3R2 ZFAND3 FZD8 IL6R TSLIG3A PELI1 BBX PLAG1 IGF2R MAPKAPK3 DYRK2 DLG5 SP110 FUT4 ATP6V1G1 LIPG HECA AKAP13 TPM1 DUSP4 GLG1 EXOC2 VAT1 ATP6V0E1 GEM ANK3 ANKH CPA4 TIMP2 SEC24D TNFAIP3 PDK2 SLC35D2
Column: 13148_2015_118_MOESM3_ESM.xlsx-Sheet1-Unnamed_2

Genes (5): KRT17 FBXO32 KDM6B EZH2 SPINK1
Column: 13148_2015_118_MOESM2_ESM.docx-0-Name_of_gene

Paper: PMC4545913
